Paper: PMC9433956
Source: Rummagene, which extracts columns of genes from supplementary tables. Genes are given as human symbols even where the study used another organism, and not in the table's order.

Column: ccr-22-0588_table_s7_suppts7.xlsx-Validation_mut-Unnamed_7
Caption: Click here for additional data file
Genes (53): SGK1, POU2AF1, NOTCH2, MYC, NOTCH1, CD58, TP53, BCL6, PIK3CG, EBF1, CCND3, RYR2, EP300, SOCS1, KMT2D, DTX1, PRDM1, GNA13, BCL7A, H1-4, BCL2, TET2, TMSB4X, H1-5, IKZF3, IGLL5, CD79A, NFKBIE, CARD11, FOXO1, NFKBIA, ATM, UBE2A, STAT3, IRF4, TNFRSF14, TNFAIP3, ARID1A, B2M, EZH2, BCL10, STAT6, SPEN, BTK, CREBBP, RYR1, CD79B, MYD88, PIM1, POU2F2, IRF8, P2RY8, LRP1B
